Paper: PMC6859258
Source: Rummagene, which extracts columns of genes from supplementary tables. Genes are given as human symbols even where the study used another organism, and not in the table's order.

Column: supplemental-table1_baz114.xlsx-Supplemental_Table_1-Unnamed_3
Caption: diseases (CDG and diseases in which glycophenotypes are detectable, see online supplementary material for **Table S1**)  Click here for additional data file
Genes (135): EXT1, ATP6AP2, PGM3, PRKCSH, GLA, GM2A, SLC5A1, AGA, GUSB, MAN1B1, G6PC3, ASAH1, OGT, PIGY, CHST3, NUS1, ST3GAL3, RXYLT1, SUMF1, SLC26A2, CRPPA, A4GALT, PIGC, DHDDS, COG2, NPC2, SLC10A7, SLC35A3, ALG14, ARSA, SEC23A, GALNS, SLC39A8, GFPT1, PIGT, GPAA1, CHSY1, TRIP11, VMA12, PGAP1, TRAPPC12, PIGA, STT3A, PIGQ, FKTN, EOGT, NAGLU, CSGALNACT1, B3GLCT, ATP6V1E1, HEXB, MOGS, POMGNT2, NAGA, PIGL, GAA, PIGW, ATP6V0A2, CANT1, IDUA, ERCC6, GALC, POMGNT1, SSR3, PGAP3, SLC35A2, GMPPA, NEU1, PAPSS2, TRAPPC11, B3GALNT2, EXTL3, CHST6, NGLY1, GNE, POMK, IDS, FUCA1, MANBA, DSE, LARGE1, VPS13B, DPM2, NPC1, SGSH, ATP6V1A, HGSNAT, CTSA, PIGO, SAR1B, SSR4, ARSB, ATP6AP1, PIGH, POGLUT1, GANAB, PLOD1, SLC37A4, SLC35D1, PIGV, CHST14, GBA1, NANS, FKRP, B3GALT6, GNS, MAN2B1, TRAPPC6B, POMT1, PGAP2, B4GALNT1, FUT8, PIGP, GLB1, EXT2, STT3B, SEC63, XYLT2, PLOD3, CAD, MAGT1, PIGG, C1GALT1C1, ALG3, PSAP, POFUT1, GMPPB, HEXA, B4GAT1, PLOD2, PIGN, JAGN1, GNPTAB, B3GAT3, VMA22
